Source: Rummagene, which extracts columns of genes from supplementary tables. Genes are given as human symbols even where the study used another organism, and not in the table's order.

Genes (517): ABCB6, ABI1, ABITRAM, ABLIM1, ACAD8, ACOT9, ACSF2, ADAT1, AGAP1, ALDOC, ALG13, ALS2CL, AMOTL2, ANAPC10, ANKEF1, ANKMY1, ANKRD9, ANKS3, ANKS6, AOPEP, AP1G2, AP2M1, API5, APOO, ARAP1, ARHGAP12, ARID4B, ARIH2, ARL16, ARMH4, ARRB2, ASCC1, ATAD3B, ATF2, ATG13, ATG4C, ATG4D, ATP5MK, ATR, ATXN1, ATXN2, ATXN2L, AXIN2, BAAT, BAIAP2, BANP, BAZ1A, BAZ2A, BCAP29, BCAS3, BCORL1, BIN1, BLTP1, BMAL2, BNIP2, BOLA2B, BOLA3, BPTF, BRD1, BTC, BTD, BUB3, C1RL, C22orf39, C3orf18, C4orf33, C5orf22, CALU, CAMK2B, CANT1, CAPN1, CAPN12, CAPN7, CARMIL1, CASK, CASP1, CASP8, CCDC144A, CCDC186, CD44, CD47, CD55, CD59, CD84, CDC14B, CDC27, CDCA7, CDH26, CDK13, CDKL2, CELSR1, CENPV, CERS2, CFAP221, CFB, CHCHD7, CHEK1, CLASP1, CNDP2, CNOT2, CNOT6L, CNST, COL4A3, COPS2, CORO1C, CRABP2, CRB3, CRYZ, CSNK1E, CTNNB1, CTR9, CUTC, CUX1, CXADR, DAB2IP, DCAF11, DCAF6, DENND6B, DHRS4L2, DHX32, DIABLO, DLG1, DMKN, DNAJC19, DNAJC21, DNASE1, DOCK9, DONSON, DPH3, DPH5, DRC8, DSN1, DTX2, DUSP12, DVL1, EAF1, EBPL, ECD, ECHDC2, EEF2KMT, EFCAB14, EGFR, EIF4A2, EIF4E2, ELP1, EME2, ENTR1, EPB41, EPG5, EPS8L1, ESR1, ETV5, EVA1A, EVC, EXOSC7, FAHD2A, FAM107B, FAM193B, FAM219B, FAM221A, FAM222B, FAM228B, FAM3A, FAM76A, FARSB, FAXDC2, FDPS, FERRY3, FGFR1OP2, FGFR2, FKBP14, FLVCR2, FMR1, FTSJ1, FXR1, G6PC3, GEMIN7, GIT2, GKAP1, GLB1, GLB1L, GNAS, GNPTAB, GOLT1A, GRTP1, GSAP, GSDMB, GTF2H2C, GUCD1, GUF1, GUSB, HGSNAT, HLA-DPB1, HLCS, HMGCR, HNRNPA1, HNRNPM, HPCAL1, HPS3, HSF4, HYCC1, HYOU1, IARS1, IFI27, IFI44, IL17RE, IL4I1, IL7, IMMP1L, INCENP, INTS13, INTS14, INTS8, IPO7, IQCB1, IRAK4, ITGAE, ITGB2, ITGB3BP, ITGB6, JAML, KANSL3, KCTD20, KCTD9, KDM3A, KDM5B, KDM6A, KHDC4, KIAA1191, KIAA1217, KITLG, KIZ, KLC1, KLHDC10, KLHL20, KRABD4, LAMP2, LARP1, LARP4, LDAF1, LDHD, LETMD1, LIAS, LMO7, LRP1, LRRFIP2, LRRK2, LSM14A, MAGIX, MAP4K3, MAPKAP1, MARK2, MARK3, MCFD2, MED13, MED15, MED24, MERTK, METTL15, METTL25B, METTL26, METTL8, MFF, MFSD2B, MIMS1, MMAB, MMS19, MNAT1, MPDU1, MPI, MPRIP, MPV17, MPZL3, MR1, MRPL35, MTF2, MTHFSD, MTIF3, MTMR3, MTNAP1, MTSS1, MUC15, MYEF2, MYNN, MYO15B, NAE1, NAP1L1, NCOA1, NCOA2, NCOR1, NDUFAF6, NFAT5, NHLRC3, NIPA2, NLRP2, NOP2, NOSIP, NPAS2, NPEPPS, NPHP3, NR4A2, NSG1, NSMCE2, NUMA1, NUP214, NUP54, NUP58, NUP62CL, OAS3, OCEL1, OPTN, OS9, P4HA2, PABPC4, PACRGL, PAM, PAQR4, PARD3, PCBP4, PCM1, PCNX4, PDPR, PHTF2, PICALM, PIGG, PLA2G6, PLCH1, PLD3, PLEKHA6, PLOD2, PNISR, POLB, POM121C, POMT1, PON2, POP5, PPHLN1, PPP1R12A, PPP1R3F, PPP4R1, PRICKLE4, PRKAB1, PRR14, PRR3, PRRC2B, PRRC2C, PRUNE1, PTBP1, PTGR2, PTK2, PTPN2, PTPRF, PTPRJ, PTPRS, PUM1, PUM2, QSOX1, R3HDM1, RAB6A, RAD17, RAD50, RAD54L, RAPH1, RASGRP4, RBIS, RBM11, RBM38, RBM41, RBM6, RELCH, RESF1, RETREG3, RGN, RHOBTB3, RHOC, RHOT1, RIPK2, RIPOR1, RIT1, RLIG1, RNF212, RNF216, RNMT, RO60, RPAIN, RPS6KC1, RSRP1, RTN2, RWDD2B, S100A13, SACM1L, SAT2, SCEL, SDCCAG8, SEC31A, SECISBP2, SEMA4A, SETD4, SETX, SFI1, SGK3, SGMS1, SH3D19, SH3YL1, SHROOM3, SINHCAF, SIRT1, SLAIN2, SLAMF7, SLC16A4, SLC25A29, SLC25A32, SLC30A6, SLC39A6, SLC39A9, SLCO1B3, SLTM, SMARCA1, SNAPC3, SNAPC5, SNRPB, SNX21, SOCS4, SORBS2, SP100, SPHK2, SPIDR, SPINT1, SPPL2A, SPTB, ST6GALNAC6, STAP2, STRADA, STRAP, STRN3, SULT1A2, SWI5, SYCP2, SYNE1, SYT17, SYTL1, SYTL3, TAF8, TASOR, TBC1D14, TBC1D16, TBCD, TBL1XR1, TCAIM, TCTN3, TEAD2, TENT2, TEX30, THADA, THEMIS2, THOC5, THUMPD1, THUMPD2, TMCC1, TMCO4, TMEM11, TMEM116, TMEM131, TMEM164, TMEM25, TMEM41B, TMEM62, TMEM63A, TMEM87B, TMX2, TNRC18, TOPBP1, TOR1AIP2, TOR2A, TPD52L1, TRAPPC6A, TRPM2, TSC22D4, TSEN2, TSTD2, TUT4, TYW1, U2AF1, UBA2, UBAC2, UCHL5, UGP2, UPP1, URGCP, USO1, USP33, USP53, VARS1, VRK2, VSIG10, WASF2, WDR6, WRAP73, WSB1, XRRA1, ZBED11, ZBTB32, ZDHHC16, ZFAND1, ZMIZ2, ZMYM3, ZNF138, ZNF140, ZNF185, ZNF263, ZNF326, ZNF608, ZNF655, ZNF721, ZNFX1, ZRANB2, ZUP1
Column: pgen.1006384.s021.xls-S2-Gene_Name

Genes (1336): AASDH, ABCA7, ABCB8, ABCD4, ABHD18, ABHD3, ABHD5, ABI1, ABITRAM, ABL2, ACAD10, ACAD8, ACADVL, ACCS, ACLY, ACOT9, ACOX1, ACTR10, ACTR3B, ACVR2B, ACYP1, ADAM15, ADAM28, ADAP1, ADAT2, ADCK5, ADCY7, ADCY9, ADGRE5, ADGRF4, ADGRL1, AEN, AFAP1, AFDN, AFG1L, AFMID, AGAP1, AGAP2, AGBL5, AGER, AGPAT4, AHDC1, AHI1, ALDOC, ALG13, ALG2, ALKBH1, ALKBH3, ALKBH6, ALMS1, ALS2CL, AMDHD2, AMY2B, ANAPC10, ANAPC2, ANAPC5, ANGEL2, ANKEF1, ANKHD1, ANKRA2, ANKRD10, ANKRD6, ANKS6, ANKZF1, ANLN, ANO9, AP1G2, AP2M1, AP3M2, APAF1, APOO, APP, ARAP2, ARFIP2, ARG2, ARHGAP12, ARHGAP26, ARHGAP27, ARHGAP32, ARHGAP33, ARHGAP8, ARHGEF10L, ARHGEF18, ARHGEF19, ARHGEF39, ARHGEF9, ARID3B, ARID4B, ARIH2, ARL16, ARL5B, ARMH4, ARRB1, ASB1, ASPSCR1, ATAD3B, ATAT1, ATF5, ATG13, ATG16L2, ATG4A, ATG4D, ATG9A, ATP11A, ATP11B, ATP13A2, ATP13A3, ATP5MK, ATP5PB, ATR, ATXN2, AVIL, B4GALNT4, BABAM1, BABAM2, BACE1, BANK1, BANP, BAZ1A, BAZ2B, BBIP1, BBS1, BBS10, BBS7, BCAM, BCAS3, BCL11A, BCL2L13, BCLAF1, BCOR, BCORL1, BET1, BIRC6, BKGD, BLOC1S3, BLOC1S6, BLTP1, BLTP3A, BMAL2, BMF, BOLA2, BOLA2B, BOLA3, BPHL, BPTF, BRD1, BRD8, BRD9, BTBD7, BTC, BTN3A2, BTN3A3, BUB3, C15orf61, C1orf159, C2orf68, C2orf76, C4orf33, C5orf22, C6orf141, CAAP1, CABIN1, CACFD1, CALCOCO1, CAMTA2, CAPN7, CAPN8, CAPS, CARMIL1, CARNMT1, CASD1, CASK, CASP8, CBLB, CBR4, CBS, CC2D2A, CCDC107, CCDC125, CCDC150, CCDC18, CCDC24, CCDC28B, CCDC88A, CCNL2, CD40, CD47, CD55, CDADC1, CDC16, CDC25C, CDC42BPA, CDH24, CDK11B, CDK17, CDKAL1, CDV3, CEACAM19, CELF1, CELSR3, CENATAC, CENPE, CENPT, CEP135, CEP152, CEP164, CEP170, CEP170B, CEP290, CEP295, CEP57, CEP57L1, CEP70, CEP72, CEP76, CEP95, CES2, CES4A, CFAP119, CFAP410, CFAP44, CHCHD7, CHD4, CHD7, CHD8, CHKB, CHPF2, CHTF18, CIT, CIZ1, CKB, CLINT1, CLK4, CLMB, CLMN, CLN3, CLSPN, CNDP2, CNOT2, CNOT7, CNTNAP1, COA1, COG8, COL18A1, COPS2, COQ3, COQ6, CORO7, CPLANE2, CPSF4, CRACDL, CRAMP1, CRB3, CRBN, CREBBP, CRELD2, CRIM1, CRTC1, CRYZ, CSAD, CSNK1G1, CSPP1, CTC1, CTNNB1, CUL5, CUL9, CXCL2, CYBC1, CYP20A1, CYRIB, DAB1, DALRD3, DBI, DCAF10, DCAF17, DDAH1, DDHD1, DDHD2, DDR1, DDX11, DDX19A, DDX50, DDX55, DDX59, DECR2, DEDD, DENND10, DENND2D, DENND4A, DENND4B, DENND5A, DEPDC5, DGCR6, DHRS1, DHX32, DHX33, DHX35, DIAPH3, DIS3, DIS3L2, DLG1, DMAC2L, DMAP1, DMKN, DMXL2, DNAAF10, DNAH11, DNAJB2, DNAJC10, DNAJC24, DNM1L, DOCK1, DOCK6, DOK4, DONSON, DPCD, DPH1, DPP8, DPY19L4, DPYD, DRAM1, DRC9, DROSHA, DUSP12, DXO, DYNC1LI2, E2F6, EBPL, ECHDC1, ECHDC2, EED, EFCAB14, EFEMP1, EFEMP2, EHHADH, EHMT1, EIF4ENIF1, EIF4G1, EIF4G3, ELF2, ELL3, ELMOD3, ELOVL6, ELP1, EME2, EML2, ENAH, ENKD1, ENOSF1, ENTPD4, ENTPD5, EP400, EPB41L1, EPC2, EPG5, EPHX3, EPS8L1, ERAP1, ERBIN, ERCC4, ERCC5, ERCC6L2, ERCC8, ERFE, ESCO1, ESPN, ESRP1, EVA1A, EVPL, EXOC7, EZH1, F11R, FAHD2A, FAM131A, FAM156B, FAM185A, FAM193A, FAM193B, FAM20A, FAM219B, FAM3A, FAM76B, FAM91A1, FANCI, FANCM, FBH1, FBXL4, FBXL8, FBXO3, FBXO4, FBXO41, FCSK, FDPS, FDX2, FGFR4, FHL2, FIGN, FIGNL1, FIS1, FIZ1, FKBP10, FKBP14, FLNB, FLVCR2, FMR1, FN1, FNBP1, FNBP1L, FNBP4, FNIP2, FOCAD, FOXN2, FOXP4, FPGT-TNNI3K, FTSJ1, FXR1, G6PC3, GALNT6, GAPVD1, GATAD2A, GBA2, GDPD3, GEMIN7, GET1, GGA1, GGCT, GGT7, GIT2, GK5, GLB1L, GLE1, GLRX3, GMEB1, GMPPA, GNAS, GNB1L, GOLGA2, GOLGA4, GOLGA7B, GOLGA8A, GOLGA8B, GOLM2, GON4L, GPAA1, GPBP1, GPBP1L1, GPS2, GPX8, GRAMD1A, GRB14, GRB7, GRIN1, GRTP1, GSAP, GSS, GTF2H2, GTF2IRD2, GUSB, H2BC11, H3-3A, HAUS2, HCN3, HDAC9, HECTD4, HEMK1, HEXD, HIP1R, HIPK2, HIPK3, HLA-DOB, HMGA1, HMGA2, HMGN5, HNMT, HNRNPM, HNRNPR, HORMAD1, HPS4, HPS5, HSCB, HSF4, HSH2D, HTATSF1, HTT, HUWE1, HYI, IARS1, IDH3G, IDUA, IFI16, IFI44, IFI44L, IFIH1, IFIT5, IFNGR2, IFT122, IFT172, IKZF5, IL18R1, IL31RA, IL32, IL33R, ILK, IMMT, INCA1, INCENP, INIP, INPP5F, INSR, INTS11, INTS3, INVS, IP6K2, IPO13, IRF1, ITGA1, ITGB1BP1, ITGB2, ITGB3BP, ITGB6, ITGB7, KANSL3, KAT8, KATNIP, KBTBD4, KCTD13, KCTD20, KCTD21, KCTD9, KDM2B, KDM3A, KDM4C, KDM6A, KHDC4, KIAA0586, KIAA1217, KICS2, KIRREL1, KLC1, KLHDC4, KLHL17, KLHL42, KMT2C, KMT2D, KPNA5, KRIT1, KRT8, LACTB, LAMA5, LAMB2, LAMP2, LAMTOR4, LARGE2, LDAF1, LDB1, LETM2, LIMCH1, LIN7B, LIPE, LMNTD2, LMO7, LMTK3, LNX2, LRP8, LRRC23, LRRC37A2, LRRC51, LRRC8B, LRRCC1, LRSAM1, LSM14A, LSM14B, LTBP3, LTBP4, LUC7L2, LUC7L3, M1AP, MACC1, MACF1, MACROD1, MACROH2A1, MAD1L1, MAEA, MAGI1, MAN2B2, MANBA, MAP4K2, MAP4K4, MAPDA, MAPK11, MAPK1IP1L, MAPK8IP3, MAPKAPK5, MARCHF8, MARF1, MARK3, MATCAP1, MBD1, MBNL1, MBNL2, MBOAT2, MCM9, MCOLN1, MCRIP2, MCTP1, ME3, MED12, MED13L, MED24, MEGF6, MELK, METAP1D, METRN, METTL15, METTL17, METTL25B, METTL3, METTL8, MFF, MFGE8, MFSD2A, MFSD8, MIB2, MICA, MICAL1, MICAL3, MICALL2, MIER1, MIF4GD, MIGA2, MIPOL1, MITD1, MIX23, MKI67, MLH3, MLST8, MLYCD, MMAB, MNAT1, MON2, MORF4L2, MORN1, MPDU1, MPHOSPH9, MPPE1, MPRIP, MPV17, MR1, MROH1, MROH6, MRPL22, MRPS7, MTA3, MTCL3, MTERF3, MTFMT, MTFR1, MTG1, MTHFSD, MTO1, MTRR, MTSS2, MTURN, MYB, MYCBP2, MYEOV, MYH10, MYL5, MYL6, MYNN, MYO18A, MYO6, MYO7A, MYSM1, N4BP2, N4BP2L1, NAA16, NAB2, NADK, NADK2, NAGS, NALCN, NAPG, NAT9, NAXD, NBEAL1, NBEAL2, NCK1, NCKIPSD, NCOR1, NDOR1, NECAB3, NEK1, NEK8, NEMP1, NEMP2, NEURL4, NFE2L1, NFKB2, NFKBIB, NFRKB, NHLRC3, NICN1, NIN, NIPA2, NLGN2, NMB, NME6, NOD1, NOL4L, NOM1, NOMO3, NOXA1, NPHP3, NPHP4, NPIPA1, NPIPA9, NPIPB12, NPIPB4, NPIPB5, NPR2, NR1D1, NR2C2AP, NR4A1, NRGN, NRIP1, NRM, NSD2, NSD3, NSMAF, NSMCE1, NSMCE2, NTPCR, NUDCD3, NUDT17, NUMB, NUP54, NUP62CL, NUP98, NUSAP1, OBSCN, OCEL1, OGT, OMA1, OPA1, OPLAH, OPTN, ORMDL1, OSBPL3, OSBPL7, OSGEP, OSGEPL1, OXR1, P4HA2, PABPC1L, PABPC4, PACRGL, PACS2, PACSIN3, PALB2, PALS1, PAN2, PARD3, PARP10, PARPBP, PATZ1, PAXIP1, PAXX, PBRM1, PBX2, PCBP2, PCBP4, PCDH1, PCDHA4, PCED1A, PCGF3, PCK2, PCM1, PCNX4, PCOLCE, PDCD2L, PDE8A, PDGFRA, PDS5B, PEX10, PGAP2, PGAP3, PGGHG, PHC3, PHF20L1, PHF8, PHKA2, PHKB, PHTF1, PHTF2, PICALM, PIDD1, PIF1, PIGB, PIGF, PIGG, PIGH, PIGL, PIGN, PIK3CD, PIKFYVE, PILRB, PIN4, PINX1, PIP4P1, PIP5K1C, PIP5KL1, PITPNM2, PKD1, PKD2, PLCD3, PLEKHA6, PLEKHA7, PLEKHG4, PLEKHG5, PLEKHM2, PLEKHS1, PLK3, PLXNB1, PLXNB3, PLXNC1, PM20D2, PMM2, PNPLA8, PNPT1, POLB, POLE2, POLM, POLR2D, POMT1, PON2, PON3, PPARG, PPHLN1, PPIL2, PPIL3, PPM1K, PPOX, PPP1R12A, PPP1R21, PPP1R26, PPP1R3E, PPP2R5B, PPP4R1, PPP6R2, PPT2, PPWD1, PRELID2, PRKAB2, PRKCE, PRKCSH, PRKX, PRMT7, PRPF38B, PRPF39, PRPF40B, PRPSAP2, PRR14, PRR3, PRR5, PRR5-ARHGAP8, PRRC2C, PRSS16, PRSS53, PSAP, PSPC1, PSRC1, PSTK, PTAR1, PTDSS2, PTGR2, PTPN1, PTPN18, PTPN4, PTPRG, PTPRH, PTPRS, PUM1, PUM2, PVR, PWWP3A, PXMP2, PXN, PYROXD2, QSOX1, QTGAL, QTRT1, R3HDM1, RAB11FIP3, RAB17, RAB25, RAB2B, RAB9A, RABGGTB, RABL2B, RAD50, RAD54B, RAET1E, RAF1, RALGAPA1, RALGDS, RANBP10, RANBP17, RAPGEF1, RAPGEF3, RASA4, RASAL1, RASGRF1, RBBP8NL, RBM12B, RBM23, RBM26, RBM33, RBM41, RBM4B, RBMS2, RBMS3, RBSN, RC3H1, RCAN3, RCBTB1, RDH13, RDH5, RECQL5, RELCH, RETSAT, REV1, RFFL, RFX7, RGPD6, RGS12, RGS14, RGS3, RHBDD2, RHBDD3, RHOT1, RHOT2, RIN2, RIN3, RIPK2, RMND1, RND3, RNF123, RNF135, RNF185, RNF19A, RNF207, RNF216, RNFT1, ROGDI, ROM1, RPAIN, RPAP1, RPGRIP1L, RPL26L1, RPLP1, RPS24, RPS3A, RPUSD3, RRN3, RRP8, RSKR, RSPH3, RSRP1, RTKN2, RTL10, RTN2, RTTN, RWDD1, RWDD3, RXYLT1, SART3, SASS6, SBF1, SBF2, SCAF4, SCAI, SCEL, SCLY, SCNN1A, SCRN2, SDCCAG8, SDR39U1, SEC31A, SECISBP2, SELENBP1, SELENOP, SEMA3B, SEMA4D, SEMA4G, SENP6, SEPSECS, SEPTIN6, SERBP1, SETD4, SETD5, SFI1, SFXN2, SGF29, SGSM3, SH2D3A, SH3BP5, SH3D19, SHF, SHPRH, SIGIRR, SIK3, SIL1, SINHCAF, SIPA1L1, SIRT3, SIX4, SKA2, SLC12A4, SLC12A7, SLC13A3, SLC15A4, SLC16A5, SLC22A31, SLC25A14, SLC25A19, SLC25A32, SLC25A36, SLC25A40, SLC25A42, SLC29A2, SLC2A8, SLC30A6, SLC30A7, SLC33A2, SLC35A3, SLC35E2B, SLC35F5, SLC38A9, SLC39A7, SLC44A4, SLC52A3, SLC67A1, SLC67A2, SLC6A6, SLC75A1, SLC7A6OS, SLF1, SLMAP, SLTM, SLX1A, SLX1B, SMARCA1, SMPD2, SMYD4, SNAPC3, SNAPC5, SNAPIN, SNX14, SNX16, SNX25, SOCS4, SP100, SP140L, SPAG1, SPAG4, SPATA24, SPATA2L, SPATA7, SPEN, SPOPL, SPPL2A, SRGAP2C, SRRM1, SRSF10, SSBP2, SSBP4, ST3GAL1, ST6GALNAC4, ST7L, STAG2, STAP2, STAU2, STEAP2, STEAP4, STIL, STING1, STK11IP, STK16, STK31, STK36, STK39, STRADA, STRN3, STX16, STX17, STX1A, STYX, SUCO, SULT1A3, SULT1A4, SUN2, SUPT20H, SUPT5H, SUV39H2, SYK, SYNE1, SYNE2, SYNJ2, SYT7, SYTL1, SYTL4, TACC2, TAF1B, TAF1C, TAF1D, TAOK3, TAPBP, TARBP1, TARS3, TBC1D16, TBC1D2B, TBCEL, TCAIM, TCEA2, TCP11L1, TCTN1, TDRD1, TEAD3, TEPSIN, TERF1, TERF2, TESMIN, TET2, TEX30, TFDP1, TFPT, THADA, THAP2, THAP3, THAP9, THOC2, TIA1, TIMM9, TIMMDC1, TJAP1, TLCD5, TM2D1, TMC4, TMCO4, TMCO6, TMEM107, TMEM11, TMEM116, TMEM127, TMEM131, TMEM144, TMEM150A, TMEM154, TMEM168, TMEM175, TMEM201, TMEM40, TMEM50B, TMEM51, TMEM62, TMEM79, TMEM80, TMEM94, TMTC4, TMX2, TMX3, TNFRSF1A, TNFRSF25, TNK2, TNRC6A, TOE1, TOM1L1, TOP6BL, TOPBP1, TOR2A, TP53BP1, TP53I11, TPD52L1, TPD52L2, TPP2, TPRA1, TRAIP, TRAPPC6A, TREX1, TRIM3, TRIM38, TRIM6-TRIM34, TRIQK, TRMT1, TRMT13, TRMT2A, TRNAU1AP, TRNT1, TRPC1, TSC1, TSC22D4, TSEN54, TSGA10, TSLIG2, TSNARE1, TSPAN5, TSTD2, TTC3, TTC9C, TTF2, TTK, TTL, TTLL11, TUBD1, TUBG2, TUT4, TYK2, TYMP, TZMP1, U2AF1, UAP1, UBAC2, UBE2I, UBE2O, UBE3A, UBE3D, UBXN11, UCHL5, UCKL1, UEVLD, UGGT2, UNC13D, UNC50, UNC5CL, UQCC5, UQCRH, USO1, USP13, USP21, USP25, USP33, USP37, USP4, USP45, USP46, USP48, USP53, VCF1, VPS8, VWA2, VWA8, WAC, WARS1, WASHC1, WASHC2C, WASHC3, WDFY3, WDR33, WDR48, WDR90, WDR91, WIPI2, WIZ, WSB1, XKR9, ZBTB38, ZBTB48, ZC3H11A, ZCCHC10, ZCWPW1, ZDHHC16, ZDHHC21, ZDHHC6, ZFAND1, ZFYVE26, ZFYVE28, ZMAT3, ZMIZ1, ZMIZ2, ZMYM3, ZMYM5, ZMYND11, ZNF106, ZNF142, ZNF175, ZNF195, ZNF211, ZNF219, ZNF223, ZNF232, ZNF251, ZNF263, ZNF266, ZNF28, ZNF280D, ZNF286A, ZNF300, ZNF322, ZNF362, ZNF384, ZNF385A, ZNF415, ZNF426, ZNF440, ZNF468, ZNF473, ZNF530, ZNF585B, ZNF587, ZNF598, ZNF600, ZNF608, ZNF638, ZNF655, ZNF691, ZNF706, ZNF707, ZNF718, ZNF724, ZNF75A, ZNF75D, ZNF772, ZNF776, ZNF780B, ZNF783, ZNF789, ZNF814, ZNF860, ZNF862, ZNG1A, ZNG1E, ZRANB3, ZSCAN18, ZSCAN26, ZXDC
Column: pgen.1006384.s023.xls-S4-Gene
Caption: splicing profile in subclonal cells derived from the clonogenic assay colonies (see S14–S17 Figs, **S4**)  Differentially spliced events in H441 derivatives with or without a U2AF1 S34F mutation.Same as S1 Table, but for H441-derived cell clones.(XLS)  Click here for additional data file

Genes (1344): AASDH, ABCA7, ABCB8, ABCD4, ABHD18, ABHD3, ABHD5, ABI1, ABITRAM, ABL2, ACACA, ACAD10, ACAD8, ACADVL, ACCS, ACLY, ACOT9, ACOX1, ACTR10, ACTR3B, ACVR2B, ACYP1, ADAM15, ADAM28, ADAP1, ADAT2, ADCK5, ADCY7, ADCY9, ADGRF4, ADGRL1, AEN, AFAP1, AFDN, AFG1L, AFMID, AGAP1, AGAP2, AGBL5, AGER, AGPAT4, AHDC1, AHI1, ALDOC, ALG13, ALG2, ALKBH1, ALKBH3, ALKBH6, ALMS1, ALS2CL, AMDHD2, AMY2B, ANAPC10, ANAPC2, ANAPC5, ANGEL2, ANKEF1, ANKHD1, ANKRA2, ANKRD10, ANKRD6, ANKS6, ANKZF1, ANLN, ANO9, AP1G2, AP2M1, AP3M2, APAF1, APOO, APP, ARAP2, ARFIP2, ARG2, ARHGAP12, ARHGAP26, ARHGAP27, ARHGAP32, ARHGAP33, ARHGAP8, ARHGEF10L, ARHGEF18, ARHGEF19, ARHGEF39, ARHGEF9, ARID3B, ARID4B, ARIH2, ARL16, ARL5B, ARMH4, ARRB1, ASB1, ASPSCR1, ATAD3B, ATAT1, ATF5, ATG13, ATG16L2, ATG4A, ATG4D, ATG9A, ATP11A, ATP11B, ATP13A2, ATP13A3, ATP5MK, ATP5PB, ATR, ATXN1, ATXN2, AVIL, B4GALNT4, BABAM1, BABAM2, BACE1, BANK1, BANP, BAZ1A, BAZ2B, BBIP1, BBS1, BBS10, BBS7, BCAM, BCAS3, BCL11A, BCL2L13, BCLAF1, BCOR, BCORL1, BET1, BIRC6, BKGD, BLOC1S3, BLOC1S6, BLTP1, BLTP3A, BMAL2, BMF, BOLA2, BOLA2B, BOLA3, BPHL, BPTF, BRD1, BRD8, BRD9, BTBD7, BTC, BTN3A2, BTN3A3, BUB3, C15orf61, C1orf159, C2orf68, C2orf76, C4orf33, C5orf22, C6orf141, CAAP1, CABIN1, CACFD1, CALCOCO1, CAMTA2, CAPN7, CAPN8, CAPS, CARMIL1, CARNMT1, CASD1, CASK, CASP8, CBLB, CBR4, CBS, CC2D2A, CCDC107, CCDC125, CCDC150, CCDC18, CCDC24, CCDC28B, CCDC88A, CCNL2, CD40, CD47, CD55, CDADC1, CDC16, CDC25C, CDC42BPA, CDH24, CDK11B, CDK17, CDKAL1, CDV3, CEACAM19, CELF1, CELSR3, CENATAC, CENPE, CENPT, CEP135, CEP152, CEP164, CEP170, CEP170B, CEP290, CEP295, CEP57, CEP57L1, CEP70, CEP72, CEP76, CEP95, CES2, CES4A, CFAP119, CFAP410, CFAP44, CHCHD7, CHD4, CHD7, CHD8, CHKB, CHPF2, CHTF18, CIT, CIZ1, CKB, CLINT1, CLK4, CLMB, CLMN, CLN3, CLSPN, CNDP2, CNOT2, CNOT7, CNTNAP1, COA1, COG8, COL18A1, COPS2, COQ3, COQ6, CORO7, CPLANE2, CPSF4, CRACDL, CRAMP1, CRB3, CRBN, CREBBP, CRELD2, CRIM1, CRTC1, CRYZ, CSAD, CSNK1G1, CSPP1, CTC1, CTNNB1, CUL5, CUL9, CXCL2, CYBC1, CYP20A1, CYRIB, DAB1, DALRD3, DBI, DCAF10, DCAF17, DDAH1, DDHD1, DDHD2, DDR1, DDX11, DDX19A, DDX50, DDX55, DDX59, DECR2, DEDD, DENND10, DENND2D, DENND4A, DENND4B, DENND5A, DEPDC5, DGCR6, DHRS1, DHX32, DHX33, DHX35, DIAPH3, DIS3, DIS3L2, DLG1, DMAC2L, DMAP1, DMKN, DMXL2, DNAAF10, DNAH11, DNAJB2, DNAJC10, DNAJC24, DNM1L, DOCK1, DOCK6, DOK4, DONSON, DPCD, DPH1, DPP8, DPY19L4, DPYD, DRAM1, DRC9, DROSHA, DUSP12, DXO, DYNC1LI2, E2F6, EBPL, ECHDC1, ECHDC2, EED, EFCAB14, EFEMP1, EFEMP2, EHHADH, EHMT1, EIF4ENIF1, EIF4G1, EIF4G3, ELF2, ELL3, ELMOD3, ELOVL6, ELP1, EME2, EML2, ENAH, ENKD1, ENOSF1, ENTPD4, ENTPD5, EP400, EPB41L1, EPC2, EPG5, EPHX3, EPS8L1, ERAP1, ERBIN, ERCC4, ERCC5, ERCC6L2, ERCC8, ERFE, ESCO1, ESPN, ESRP1, EVA1A, EVPL, EXOC7, EZH1, F11R, FAHD2A, FAM131A, FAM156B, FAM185A, FAM193A, FAM193B, FAM20A, FAM219B, FAM3A, FAM76B, FAM91A1, FANCI, FANCM, FBH1, FBXL4, FBXL8, FBXO3, FBXO4, FBXO41, FCSK, FDPS, FDX2, FGFR4, FHL2, FIGN, FIGNL1, FIS1, FIZ1, FKBP10, FKBP14, FLNB, FLVCR2, FMR1, FN1, FNBP1, FNBP1L, FNBP4, FNIP2, FOCAD, FOXN2, FOXP4, FPGT-TNNI3K, FTSJ1, FXR1, G6PC3, GALNT6, GAPVD1, GATAD2A, GBA2, GDPD3, GEMIN7, GET1, GGA1, GGCT, GGT7, GIT2, GK5, GLB1L, GLE1, GLRX3, GMEB1, GMPPA, GNAS, GNB1L, GOLGA2, GOLGA4, GOLGA7B, GOLGA8A, GOLGA8B, GOLM2, GON4L, GPAA1, GPBP1, GPBP1L1, GPS2, GPX8, GRAMD1A, GRB14, GRB7, GRIN1, GRTP1, GSAP, GSS, GSTT1, GTF2H2, GTF2I, GTF2IRD2, GUSB, H2BC11, H3-3A, HAUS2, HCN3, HDAC9, HECTD4, HEMK1, HEXD, HFE, HIP1R, HIPK2, HIPK3, HLA-DOB, HMGA1, HMGA2, HMGN5, HNMT, HNRNPM, HNRNPR, HORMAD1, HPS4, HPS5, HSCB, HSF4, HSH2D, HTATSF1, HTT, HUWE1, HYI, IARS1, IDH3G, IDUA, IFI16, IFI44, IFI44L, IFIH1, IFIT5, IFNGR2, IFT122, IFT172, IKZF5, IL18R1, IL31RA, IL32, IL33R, ILK, IMMT, INCA1, INCENP, INIP, INPP5F, INSR, INTS11, INTS3, INVS, IP6K2, IPO13, IRF1, ITGA1, ITGB1BP1, ITGB2, ITGB3BP, ITGB6, ITGB7, KANSL3, KAT8, KATNIP, KBTBD4, KCTD13, KCTD20, KCTD21, KCTD9, KDM2B, KDM3A, KDM4C, KDM6A, KHDC4, KIAA0586, KIAA1217, KICS2, KIRREL1, KLC1, KLHDC4, KLHL17, KLHL42, KMT2C, KPNA5, KRIT1, KRT8, LACTB, LAMA5, LAMB2, LAMP2, LAMTOR4, LARGE2, LDAF1, LDB1, LETM2, LIMCH1, LIN7B, LIPE, LMNTD2, LMO7, LMTK3, LNX2, LRP8, LRRC23, LRRC37A2, LRRC8B, LRRCC1, LRSAM1, LRTOMT, LSM14A, LSM14B, LTBP3, LTBP4, LUC7L2, LUC7L3, M1AP, MACC1, MACF1, MACROD1, MACROH2A1, MAD1L1, MAEA, MAGI1, MAN2B2, MANBA, MAP4K2, MAP4K4, MAPDA, MAPK11, MAPK1IP1L, MAPK8IP3, MAPKAPK5, MARF1, MARK3, MATCAP1, MBD1, MBNL1, MBNL2, MBOAT2, MCM9, MCOLN1, MCRIP2, MCTP1, ME3, MED12, MED13L, MED24, MEGF6, MELK, METAP1D, METRN, METTL15, METTL17, METTL25B, METTL3, METTL8, MFF, MFGE8, MFSD2A, MFSD8, MIB2, MICA, MICAL1, MICAL3, MICALL2, MIER1, MIF4GD, MIGA2, MIPOL1, MITD1, MIX23, MKI67, MLH3, MLST8, MLYCD, MMAB, MNAT1, MON2, MORF4L2, MORN1, MPDU1, MPHOSPH9, MPPE1, MPRIP, MPV17, MR1, MROH1, MROH6, MRPL22, MRPS7, MTA3, MTCL3, MTERF3, MTFMT, MTFR1, MTG1, MTHFSD, MTO1, MTRR, MTSS2, MTURN, MYB, MYCBP2, MYEOV, MYH10, MYL5, MYL6, MYNN, MYO18A, MYO19, MYO6, MYO7A, MYSM1, N4BP2, N4BP2L1, NAA16, NAB2, NADK, NADK2, NAGS, NALCN, NAPG, NAT9, NAXD, NBEAL1, NBEAL2, NBPF12, NBPF14, NBPF8, NCK1, NCKIPSD, NCOR1, NDOR1, NECAB3, NEK1, NEK8, NEMP1, NEMP2, NEURL4, NFE2L1, NFKB2, NFKBIB, NFRKB, NHLRC3, NICN1, NIN, NIPA2, NLGN2, NMB, NME6, NOD1, NOL4L, NOM1, NOMO3, NOXA1, NPHP3, NPHP4, NPIPB3, NPR2, NR1D1, NR2C2AP, NR4A1, NRGN, NRIP1, NRM, NSD2, NSD3, NSMAF, NSMCE1, NSMCE2, NTPCR, NUDCD3, NUDT17, NUMB, NUP54, NUP62CL, NUP98, NUSAP1, OBSCN, OCEL1, OGT, OMA1, OPA1, OPLAH, OPTN, ORMDL1, OSBPL3, OSBPL7, OSGEP, OSGEPL1, OVCA2, OXR1, P4HA2, PABPC1L, PABPC4, PACRGL, PACS2, PACSIN3, PALB2, PALS1, PAN2, PARD3, PARP10, PARPBP, PATZ1, PAXIP1, PAXX, PBRM1, PBX2, PCBP2, PCBP4, PCDH1, PCDHA4, PCED1A, PCGF3, PCK2, PCM1, PCNX4, PCOLCE, PDCD2L, PDE8A, PDGFRA, PDS5B, PEX10, PGAP2, PGAP3, PGGHG, PHC3, PHF20L1, PHF8, PHKA2, PHKB, PHTF1, PHTF2, PICALM, PIDD1, PIF1, PIGB, PIGF, PIGG, PIGH, PIGL, PIGN, PIK3CD, PIKFYVE, PILRB, PIN4, PINX1, PIP4P1, PIP5K1C, PIP5KL1, PITPNM2, PKD1, PKD2, PLCD3, PLEKHA6, PLEKHA7, PLEKHG4, PLEKHG5, PLEKHM2, PLEKHS1, PLK3, PLXNB1, PLXNB3, PLXNC1, PM20D2, PMM2, PMS2, PNPLA8, PNPT1, POLB, POLE2, POLM, POLR2D, POMT1, PON2, PON3, PPARG, PPHLN1, PPIL2, PPIL3, PPM1K, PPOX, PPP1R12A, PPP1R21, PPP1R26, PPP1R3E, PPP2R5B, PPP4R1, PPP6R2, PPT2, PPWD1, PRELID2, PRKAB2, PRKCE, PRKCSH, PRKX, PRMT7, PRPF38B, PRPF39, PRPF40B, PRPSAP2, PRR14, PRR3, PRR5, PRR5-ARHGAP8, PRRC2B, PRRC2C, PRSS16, PRSS53, PSAP, PSPC1, PSRC1, PSTK, PTAR1, PTDSS2, PTGR2, PTPN1, PTPN18, PTPN4, PTPRG, PTPRH, PTPRS, PUM1, PUM2, PVR, PXMP2, PXN, PYROXD2, QSOX1, QTGAL, QTRT1, R3HDM1, RAB11FIP3, RAB17, RAB25, RAB2B, RAB9A, RABGGTB, RABL2B, RAD50, RAD54B, RAET1E, RAF1, RALGAPA1, RALGDS, RANBP10, RANBP17, RAPGEF1, RAPGEF3, RASA4, RASAL1, RASGRF1, RBBP8NL, RBM12B, RBM23, RBM26, RBM33, RBM41, RBM4B, RBMS2, RBMS3, RBSN, RC3H1, RCAN3, RCBTB1, RDH13, RDH5, RECQL5, RELCH, RETSAT, REV1, RFFL, RFX7, RGPD6, RGS12, RGS14, RGS3, RHBDD2, RHBDD3, RHOT1, RHOT2, RIN2, RIN3, RIPK2, RMND1, RND3, RNF115, RNF123, RNF135, RNF185, RNF19A, RNF207, RNF216, RNFT1, ROGDI, ROM1, RPAIN, RPAP1, RPGRIP1L, RPL26L1, RPLP1, RPS24, RPS3A, RPUSD3, RRN3, RRP8, RSKR, RSPH3, RSRP1, RTKN2, RTL10, RTN2, RTTN, RWDD1, RWDD3, RXYLT1, SART3, SASS6, SBF1, SBF2, SCAF4, SCAI, SCEL, SCLY, SCNN1A, SCRN2, SDCCAG8, SDR39U1, SEC31A, SECISBP2, SELENBP1, SELENOP, SEMA3B, SEMA4D, SEMA4G, SENP6, SEPSECS, SERBP1, SETD4, SETD5, SFI1, SFXN2, SGF29, SGSM3, SH2D3A, SH3BP5, SH3D19, SHF, SHPRH, SIGIRR, SIK3, SIL1, SINHCAF, SIPA1L1, SIRT3, SIX4, SKA2, SLC12A4, SLC12A7, SLC13A3, SLC15A4, SLC16A5, SLC22A31, SLC25A14, SLC25A19, SLC25A32, SLC25A36, SLC25A40, SLC25A42, SLC29A2, SLC2A8, SLC30A6, SLC30A7, SLC33A2, SLC35A3, SLC35E2B, SLC35F5, SLC38A9, SLC39A7, SLC44A4, SLC52A3, SLC67A1, SLC67A2, SLC6A6, SLC75A1, SLC7A6OS, SLF1, SLMAP, SLTM, SLX1A, SLX1B, SMARCA1, SMPD2, SMYD4, SNAPC3, SNAPC5, SNAPIN, SNX14, SNX16, SNX25, SOCS4, SP100, SP140L, SPAG1, SPAG4, SPATA24, SPATA2L, SPATA7, SPEN, SPOPL, SPPL2A, SRGAP2, SRGAP2C, SRRM1, SRSF10, SSBP2, SSBP4, ST3GAL1, ST6GALNAC4, ST7L, STAG2, STAP2, STAU2, STEAP2, STEAP4, STIL, STING1, STK11IP, STK16, STK31, STK36, STK39, STRADA, STRN3, STX16, STX17, STX1A, STYX, SUCO, SULT1A3, SULT1A4, SUN2, SUPT20H, SUPT5H, SUV39H2, SYK, SYNE1, SYNE2, SYNJ2, SYT7, SYTL1, SYTL4, TACC2, TAF1B, TAF1C, TAF1D, TAOK3, TAPBP, TARBP1, TARS3, TBC1D16, TBC1D2B, TBCEL, TCAIM, TCEA2, TCP11L1, TCTN1, TDRD1, TEAD3, TEPSIN, TERF1, TERF2, TESMIN, TET2, TEX30, TFDP1, TFPT, THADA, THAP2, THAP3, THAP9, THOC2, TIA1, TIMM9, TIMMDC1, TJAP1, TLCD5, TM2D1, TM9SF1, TMC4, TMCO4, TMCO6, TMEM107, TMEM11, TMEM116, TMEM127, TMEM131, TMEM144, TMEM150A, TMEM154, TMEM168, TMEM175, TMEM201, TMEM40, TMEM50B, TMEM51, TMEM62, TMEM79, TMEM80, TMEM94, TMTC4, TMX2, TMX3, TNFRSF1A, TNFRSF25, TNK2, TNRC6A, TOE1, TOM1L1, TOP6BL, TOPBP1, TOR2A, TP53BP1, TP53I11, TPD52L1, TPD52L2, TPP2, TPRA1, TRAIP, TRAPPC6A, TREX1, TRIM3, TRIM38, TRIM6-TRIM34, TRIQK, TRMT1, TRMT13, TRMT2A, TRNAU1AP, TRNT1, TRPC1, TSC1, TSC22D4, TSEN54, TSGA10, TSLIG2, TSNARE1, TSPAN5, TSTD2, TTC3, TTC9C, TTF2, TTK, TTL, TTLL11, TUBD1, TUBG2, TUBGCP5, TUT4, TYK2, TYMP, TZMP1, U2AF1, UAP1, UBAC2, UBE2F, UBE2I, UBE2O, UBE3A, UBE3D, UBXN11, UCHL5, UCKL1, UEVLD, UGGT2, UNC13D, UNC50, UNC5CL, UQCC5, UQCRH, USO1, USP13, USP21, USP25, USP33, USP37, USP4, USP45, USP46, USP48, USP53, USP6NL, VCF1, VPS8, VWA2, VWA8, WAC, WARS1, WASHC2C, WASHC3, WDFY3, WDR33, WDR48, WDR90, WDR91, WIPI2, WIZ, WSB1, XKR9, ZBTB38, ZBTB48, ZC3H11A, ZCCHC10, ZCWPW1, ZDHHC16, ZDHHC21, ZDHHC6, ZFAND1, ZFP41, ZFYVE26, ZFYVE28, ZMAT3, ZMIZ1, ZMIZ2, ZMYM3, ZMYM5, ZMYND11, ZNF106, ZNF142, ZNF175, ZNF195, ZNF211, ZNF219, ZNF223, ZNF232, ZNF251, ZNF263, ZNF266, ZNF28, ZNF280D, ZNF286A, ZNF300, ZNF322, ZNF362, ZNF384, ZNF385A, ZNF415, ZNF426, ZNF440, ZNF468, ZNF473, ZNF530, ZNF585B, ZNF587, ZNF598, ZNF600, ZNF608, ZNF638, ZNF655, ZNF691, ZNF706, ZNF707, ZNF718, ZNF724, ZNF75A, ZNF75D, ZNF772, ZNF776, ZNF780B, ZNF783, ZNF789, ZNF814, ZNF860, ZNF862, ZNG1A, ZNG1E, ZRANB3, ZSCAN18, ZXDC
Column: pgen.1006384.s023.xls-S4-Gene_Name

Paper: PMC5077151 (part 3 of 3)
